Paper: PMC7199343 (part 2 of 2)
Source: Rummagene, which extracts columns of genes from supplementary tables. Genes are given as human symbols even where the study used another organism, and not in the table's order.

Column: 12915_2020_779_MOESM7_ESM.xlsx-S10_DE_genes_HaCaT_stim-ENSG
Genes (509): ABCC5 ACKR4 ACP2 ACSS1 ADAR ADGRA3 ADGRE5 ADGRF4 AFF1 AGAP1 AGPAT5 AIM2 AKR1C2 ALCAM ALPK1 ANXA7 APOBEC3F APOL1 APOL2 APOL3 APOL4 APOL6 ARF3 ARFGAP3 ARL14 ARL4D ASPHD2 ATF3 ATP10D ATP1B3 ATP2B4 B2M BACH1 BAK1 BATF2 BAZ1A BBX BCAP29 BCAR3 BCL2L14 BCL6 BMAL2 BMP4 BNC1 BNIP3 BRI3BP BST2 BTN2A2 BTN3A1 BTN3A2 BTN3A3 C1R C1S C1orf226 C6orf62 CA13 CALCOCO2 CARD16 CASP1 CASP10 CASP4 CASP7 CASP8 CBR3 CCDC125 CCL2 CCL22 CCN3 CCNL1 CD274 CD40 CD47 CD74 CDA CDCP1 CDK6 CEACAM5 CEACAM6 CEBPD CFB CFH CIITA CIRSR CKAP4 CLEC2B CLIC5 CLIP1 CMPK2 CNDP2 COL4A1 CPNE8 CREG2 CSF1 CTSC CTSO CTSS CXCL1 CXCL10 CXCL11 CXCL9 CYLD CYTH3 DAAM1 DAB2IP DAPP1 DDX23 DDX60 DDX60L DENND2B DEPP1 DHX58 DKK1 DNAJA1 DNAJA2 DNPEP DPYD DPYSL2 DRAM1 DST DTX3L DYNLT1 DYRK4 ECPAS EDNRA EFNB2 EIF2AK2 EIF2S2 ELL2 EMP1 ENC1 ENO1 EPHB3 EPSTI1 ERAP1 ERAP2 ERI1 ETS1 ETS2 ETV6 ETV7 F2RL1 FAM110C FAM111A FAS FASTKD1 FBXO7 FGD6 FGFBP1 FLNB FMNL2 GABARAPL1 GABRE GALNT5 GBP1 GBP2 GBP3 GBP4 GBP5 GBP6 GBP7 GCLM GPAT3 GPD2 GPRC5C GRAMD2B GSAP GSDMB GSDMC GSTK1 GUCD1 H4C3 HAPLN3 HAS3 HCAR2 HDAC9 HELZ2 HIBCH HIF1A HK1 HLA-A HLA-B HLA-C HLA-DMA HLA-DMB HLA-DPA1 HLA-DPB1 HLA-DQB1 HLA-DRA HLA-DRB1 HLA-E HLA-F HMGCS1 HOXC13 HSD17B2 ICAM1 IDH1 IDO1 IFI16 IFI27 IFI35 IFI44 IFI44L IFI6 IFIH1 IFIT1 IFIT2 IFIT3 IFIT5 IFITM3 IFT38 IFT57 IL15RA IL18BP IL6ST IL7R INPP1 INPP5A IRF1 IRF2 IRF7 ISG15 ISG20 ITGA6 ITGB8 ITPR2 IVL JAK2 JDP2 JUN KARS1 KATNBL1 KDM3A KDSR KIAA0040 KIF2A KITLG KLF4 KLF6 KLF7 KLK7 KRT17 LACTB LAMP3 LAP3 LDHA LGALS3BP LGALSL LGMN LHFPL2 LIPA LMO7 LRATD1 LYN LYPD3 LYPD5 LYRM7 MAP2 MAP3K8 MAP7D3 MAPKAP1 MARCKSL1 MAX MCL1 MCTP2 MCUB MEIS2 MET MID1IP1 MITD1 MLKL MMP13 MOB3B MORC3 MOV10 MPHOSPH6 MPPED2 MPZL2 MR1 MSN MSRB1 MT2A MTUS2 MUC1 MX1 MX2 MXRA5 MYCBP2 MYO6 NAMPT NBN NEK7 NFE2L2 NFIX NKX3-1 NLRC5 NMI NOD1 NRG1 NT5C3A NUAK2 NUB1 NUDCD1 OAS1 OAS2 OAS3 OASL ODC1 OGFR OPN3 OPTN OTUD4 OXTR PAPPA PARD3 PARP12 PARP14 PARP8 PARP9 PATL1 PCDH7 PCGF5 PCSK9 PCYT1A PDCD1LG2 PDP1 PDZD8 PEG10 PFKFB3 PHF11 PKP4 PLAAT2 PLAAT4 PLEKHA4 PLPP2 PLSCR1 PLSCR4 PMAIP1 PML POMP PPA1 PPFIBP2 PPP1R12A PPP3CA PSMA2 PSMA4 PSMA5 PSMB8 PSMB9 PSME1 PSME2 PTHLH PTPN12 PTPRB RAB27A RAB27B RAB31 RAB4A RALA RALB RAPH1 RARS1 RASSF6 RBCK1 RBM17 RBMXL1 RCN2 REEP5 RFX5 RHBDF2 RIGI RIPK2 RNF114 RNF115 RNF149 RNF152 RNF19B RNF213 RPS6KA5 RSAD2 RTKN2 RTP4 S100A2 SACK1A SAMD9 SAMD9L SAMHD1 SAT1 SBNO1 SBNO2 SCML1 SCN9A SCRN1 SECTM1 SEMA5A SEPHS2 SERPINB1 SERPINB2 SERPINE1 SERPING1 SERTAD4 SHFL SHISA5 SIK3 SIX1 SLC12A2 SLC12A7 SLC15A3 SLC25A28 SLC29A3 SLC2A12 SLC30A7 SLFN11 SLFN12 SLFN5 SMCHD1 SMG1 SNTB2 SNX6 SOAT1 SOCS1 SOCS3 SP100 SP110 SP140L SPART SPRR2A SPTBN1 SPTLC3 STARD5 STAT1 STAT2 STAT3 STEAP4 STING1 STOM SUSD4 SUSD6 SYNE2 SYTL4 TACC1 TAOK3 TAP1 TAP2 TAPBP TARS3 TASOR2 TBC1D1 TENT4B TEX29 TIA1 TLCD2 TLR3 TM4SF1 TMEM168 TMPRSS3 TMX1 TNFAIP1 TNFAIP8 TNFRSF11B TNFRSF14 TNFRSF1B TNFSF10 TOP1 TRIB2 TRIM14 TRIM21 TRIM22 TRIM26 TRIM5 TRIM56 TRIM69 TSC22D3 TTC3 TYMP UACA UBA6 UBD UBE2L6 UBR2 UGDH UHMK1 UNG URI1 USO1 USP15 USP18 USP42 UXS1 VCPIP1 VMP1 VPS13C VSIG10 VSNL1 WARS1 WASHC4 WDR25 WNT10A XAF1 XDH XPR1 XRN1 ZC3H7B ZC3HAV1 ZMAT3 ZMYND11 ZNF114 ZNF267 ZNF704 ZNFX1

Column: 12915_2020_779_MOESM7_ESM.xlsx-S12_DE_candidates-Genes; 12915_2020_779_MOESM7_ESM.xlsx-S12_DE_candidates-ID
Genes (19): AIM2 ERAP1 ERAP2 ETS1 GSDMB ICAM1 IFI16 IFIH1 IVL KLF4 MORC3 RAB27B RIGI RNF114 SOCS1 STAT2 STAT3 SYNE2 ZNF267

Column: 12915_2020_779_MOESM5_ESM.xlsx-S3_colocalised_eQTLs-GENE_ID
Caption: hypothesised that long-distance eQTL-gene promoter pairings would often implicate chromatin looping. The study reported 1**5**  Additional file 5 : Table S3. Validation analysis of known eQTLs within the CHi-C data. Tables S4-6. CHi-C interactions between psoriasis loci and gene promoters with associated expression data. For each locus, the top interaction is shown between the psoriasis bait fragment and the gene promoter fragment in HaCaT unstimulated (S4), stimulated (S5) and My-La (S6)
Genes (13): ELMO1 ERAP1 ERAP2 KAT8 KRABD5 POLI RNF114 SGSH STAT2 STX1B STX4 UBE2L3 ZNF646

Column: 12915_2020_779_MOESM5_ESM.xlsx-S4_CHi-C_genes_HaC_unstim-Reported_gene_s
Genes (44): AIM2 AP5B1 CAMK2G CARD6 CASR CDKAL1 COG6 ELMO1 ERAP1 ETS1 GJB2 GPR160 IFIH1 IKZF3 IL12B IL1R1 IL23A IL23R IL33R ITPRID1 KLF4 NFKB1 NFKBIA NFKBIZ NOS2 NPPA PLCL2 PRDX5 PTTG1 RIGI RNF114 RUNX3 SERPINB8 TMC6 TNFAIP3 TNIP1 TP63 TYK2 UBE2L3 ZC3H12C ZFYVE16 ZNF143 ZNF683 ZNF816

Column: 12915_2020_779_MOESM5_ESM.xlsx-S4_CHi-C_genes_HaC_unstim-CHi-C_interacting_gene_promoter
Genes (264): ACO1 ACRBP ADRA1B AGAP2 ANKRD52 ANXA6 AP1M2 APTX ARGFX ARMC5 ATP5PO ATP6V0A1 BAD BAZ2A BDH2 C1orf141 C1orf167 CAMK2G CAST CCDC116 CCDC88B CCNG1 CD1C CD1D CD27 CD52 CDC37 CDK12 CDK2 CDKN2D CFAP119 CFL1 CHD1 CHD4 CLEC16A CNPY2 COQ10A COX6A2 CRYBG2 CRYL1 CRYZL1 CS DAZL DCPS DEXI DNAJC28 DNAJC4 DNM2 DNMT1 DONSON DYNLT5 EBF1 ERAP1 ERAP2 ERBB2 ERBB3 ERRFI1 ESRRA ESYT1 FAM110D FAM151B FAP FBXL19 FBXO40 FKBP2 FOXF2 FOXO1 FUS GAPDH GART GCG GJB2 GLS2 GLYR1 GNB3 GPR137 GRB7 GSDMA GSDMB HSD3B7 ICAM1 ICAM4 ICAM5 IFFO1 IFIH1 IFNAR2 IFNGR2 IKZF3 IKZF4 IL12B IL17D IL18RAP IL1R1 IL1R2 IL23A IL40 ILF3 ING4 ITGAD ITGAM ITGAX ITPRID1 ITSN1 IVL KAT5 KAT8 KEAP1 KLF4 KPLCE KPRP KRI1 LARP1B LCE1F LCE2A LCE2B LCE2C LCE2D LCE3A LCE3B LCE3D LCE3E LCE4A LCE6A LELP1 LIX1 LNPEP LPAR5 LRRC3C LYRM9 LZTR1 MED24 MFN2 MIEN1 MIIP MIP MORC3 MRPL4 MRPL51 MYL6 MYL6B NABP2 NCAPD2 NFKB1 NHERF2 NOP2 NPW NRIP3 NXF1 OR6P1 ORMDL3 PA2G4 PAN2 PAPOLG PARN PAXBP1 PDE4A PGAP3 PHC3 PHKG2 PI4KA PLAU PLCB3 PLCL2 PLEKHG6 PMEL PNMT POLI POLQ PPP1R14B PPP1R17 PPP1R1B PPP4R3B PRDX5 PRM3 PRR9 PRSS36 PRSS53 PRSS8 PSMA6 PSMD3 PTGER4 PTGIS PYCARD QTRT1 RAB5B REL RGMB RIOK2 RNASEH2C RNF145 RNF40 RNF41 RPL22L1 RPL41 S1PR5 SANBR SART1 SCUBE2 SDF2L1 SERBP1 SERPINB8 SETD1A SLC39A5 SLC4A10 SLC5A2 SLC9B1 SLC9B2 SMARCB1 SMARCC2 SMCP SNAP29 SON SOX4 SPATA2 SPRR2B SPRYD4 SRCAP STAC2 STARD3 STAT2 STAT3 STX1B STX4 SYNGR2 TCAP TGFB1I1 THRA TIMELESS TMEM50B TNFAIP3 TNFRSF1A TNIP1 TNP2 TPRG1 TRMT112 TSC22D1 TTC1 TYK2 UBE2D3 UBN1 UBXN11 USP16 VAMP1 VCL VEGFB VKORC1 YDJC ZC3H10 ZC3H12C ZFYVE16 ZGLP1 ZNF267 ZNF48 ZNF528 ZNF598 ZNF629 ZNF646 ZNF668 ZNF683 ZNF816 ZNF816-ZNF321P ZNF843 ZPBP2 ZPLD1

Column: 12915_2020_779_MOESM5_ESM.xlsx-S4_CHi-C_genes_HaC_unstim-Ensembl_gene_ID
Genes (264): ACO1 ACRBP ADRA1B AGAP2 ANKRD52 ANXA6 AP1M2 APTX ARGFX ARMC5 ATP5PO ATP6V0A1 BAD BAZ2A BDH2 C1orf141 C1orf167 CAMK2G CAST CCDC116 CCDC88B CCNG1 CD1C CD1D CD27 CD52 CDC37 CDK12 CDK2 CDKN2D CFAP119 CFL1 CHD1 CHD4 CLEC16A CNPY2 COQ10A COX6A2 CRYBG2 CRYL1 CRYZL1 CS DAZL DCPS DEXI DNAJC28 DNAJC4 DNM2 DNMT1 DONSON DYNLT5 EBF1 ERAP1 ERAP2 ERBB2 ERBB3 ERRFI1 ESRRA ESYT1 FAM110D FAM151B FAP FBXL19 FBXO40 FKBP2 FOXF2 FOXO1 FUS GAPDH GART GCG GJB2 GLS2 GLYR1 GNB3 GPR137 GRB7 GSDMA GSDMB HSD3B7 ICAM1 ICAM4 ICAM5 IFFO1 IFIH1 IFNAR2 IFNGR2 IKZF3 IKZF4 IL12B IL17D IL18RAP IL1R1 IL1R2 IL23A IL40 ILF3 ING4 ITGAD ITGAM ITGAX ITPRID1 ITSN1 IVL KAT5 KAT8 KEAP1 KLF4 KPLCE KPRP KRI1 LARP1B LCE1F LCE2A LCE2B LCE2C LCE2D LCE3A LCE3B LCE3D LCE3E LCE4A LCE6A LELP1 LIX1 LNPEP LORICRIN LPAR5 LRRC3C LRRC74B LYRM9 LZTR1 MED24 MFN2 MIEN1 MIIP MIP MORC3 MRPL4 MRPL51 MYL6 MYL6B NABP2 NCAPD2 NFKB1 NHERF2 NOP2 NPW NRIP3 NXF1 OR6P1 ORMDL3 PA2G4 PAN2 PAPOLG PARN PAXBP1 PDE4A PGAP3 PHC3 PHKG2 PI4KA PLAU PLCB3 PLCL2 PLEKHG6 PMEL PNMT POLI POLQ PPP1R14B PPP1R17 PPP1R1B PRDX5 PRM3 PRR9 PRSS36 PRSS53 PRSS8 PSMA6 PSMD3 PTGER4 PTGIS PYCARD QTRT1 RAB5B REL RGMB RIOK2 RNASEH2C RNF145 RNF40 RNF41 RPL22L1 RPL41 S1PR5 SANBR SART1 SCUBE2 SDF2L1 SERBP1 SERPINB8 SETD1A SLC39A5 SLC4A10 SLC5A2 SLC9B1 SLC9B2 SMARCB1 SMARCC2 SMCP SNAP29 SON SOX4 SPATA2 SPRR2B SPRYD4 SRCAP STAC2 STARD3 STAT2 STAT3 STX1B STX4 SYNGR2 TCAP TGFB1I1 THRA TIMELESS TMEM50B TNFAIP3 TNFRSF1A TNIP1 TNP2 TPRG1 TRMT112 TSC22D1 TTC1 TYK2 UBE2D3 UBN1 UBXN11 USP16 VAMP1 VCL VEGFB VKORC1 YDJC ZC3H10 ZC3H12C ZFYVE16 ZGLP1 ZNF267 ZNF48 ZNF528 ZNF598 ZNF629 ZNF646 ZNF668 ZNF683 ZNF816 ZNF843 ZPBP2 ZPLD1

Column: 12915_2020_779_MOESM5_ESM.xlsx-S5_CHi-C_genes_HaC_stim-Reported_gene_s
Genes (43): AIM2 AP5B1 B3GNT2 CAMK2G CARD6 CASR CDKAL1 COG6 ERAP1 ETS1 GJB2 GPR160 IFIH1 IKZF3 IL12B IL13 IL1R1 IL23A IL23R IL33R ITPRID1 KLF4 NFKB1 NFKBIA NFKBIZ NOS2 NPPA PLCL2 PRDX5 RIGI RNF114 SERPINB8 TNFAIP3 TNIP1 TP63 TYK2 UBE2L3 ZC3H12C ZFYVE16 ZMIZ1 ZNF143 ZNF683 ZNF816

Column: 12915_2020_779_MOESM5_ESM.xlsx-S5_CHi-C_genes_HaC_stim-CHi-C_interacting_gene_promoter
Genes (279): ACO1 ADRA1B AIFM3 ALDH5A1 ANKRD52 ANXA6 AP1M2 ARGFX ARMC5 ATP5PO BAD BANF1 BAZ2A BCKDK BDH2 C1orf141 C1orf167 CAMK2G CCDC116 CCDC88B CCT8 CD1D CD27 CD52 CDC37 CDCA3 CDK12 CDK2 CDKN2D CENPE CFAP119 CFAP20DC CFL1 CFL2 CHD1 CHD4 CLEC16A CLINT1 CNPY2 COMMD1 COMT COQ10A COX6A2 CRKL CRLF3 CRYBG2 CRYL1 CRYZL1 CS CST6 DAZL DNAJC28 DNAJC4 DNM2 DNMT1 DONSON DPP4 DYNLT5 EBF1 EEF1AKMT1 EIF1AD EIF3G ERAP1 ERAP2 ERBB2 ERBB3 ERRFI1 ESRRA ESYT1 FAM151B FAP FBXL19 FBXO40 FDX2 FGF1 FKBP2 FOXO1 FUS GALNT3 GAPDH GART GCG GJB2 GLS2 GNB3 GPR137 GRB7 GSDMA GSDMB HCLS1 HSD3B7 ICAM1 ICAM4 ICAM5 IFFO1 IFIH1 IFNAR2 IFNGR2 IKZF3 IKZF4 IL12RB2 IL13 IL17D IL18RAP IL1R1 IL1R2 IL23A ILF3 ITGAD ITGAM ITPRID1 ITSN1 KAT2B KAT8 KCNB1 KEAP1 KLF4 KPLCE KPRP KRI1 LCE1F LCE2A LCE2B LCE2C LCE2D LCE3A LCE3B LCE3D LCE3E LCE4A LCE6A LELP1 LIX1 LNPEP LYRM9 LZTR1 MED24 MIEN1 MIP MRPL4 MRPL51 MRPS31 MTOR MYL6 MYL6B NABP2 NCAPD2 NFKB1 NOP2 NRIP3 OLFM2 ORMDL3 P2RY11 PA2G4 PAN2 PAPOLG PAXBP1 PDE4A PEX13 PGAP3 PHC3 PHKG2 PLAU PLCB3 PLCL2 PLEKHG6 PMEL POLI POLQ PPAN PPAN-P2RY11 PPP1R14B PPP1R17 PPP1R1B PRDX5 PRM2 PRM3 PRR9 PRSS36 PRSS53 PRSS8 PSMA6 PSMD14 PSMD3 PTGER4 PTGIS PTMS PUS10 PYCARD QTRT1 RAB27B RAB5B RAPGEF3 RAVER1 REL RFX8 RGMB RIOK2 RNF145 RNF40 RNF41 RPL41 SCNN1A SCUBE2 SDF2L1 SERBP1 SERPINB8 SETD1A SKIC3 SLC15A2 SLC25A15 SLC30A2 SLC39A5 SLC45A1 SLC48A1 SLC5A2 SLC9A2 SLC9B1 SLC9B2 SMARCC2 SMCP SON SOX4 SPATA2 SPRED2 SPRR2B SPRYD4 SPTA1 SRCAP STAC2 STARD3 STAT2 STAT3 STX1B STX4 TAGLN2 TAPBPL TGFB1I1 THRA TIMELESS TMEM50B TNFAIP3 TNFRSF1A TNIP1 TNP2 TPRG1 TRAF1 TRMT112 TSC22D1 TTC1 TXNDC11 TXNRD2 TYK2 UBN1 UBXN11 USP5 VAMP1 VCL VDAC2 VEGFB VKORC1 XPO4 YDJC ZC3H12C ZFYVE16 ZGLP1 ZMIZ1 ZNF267 ZNF432 ZNF593 ZNF629 ZNF646 ZNF668 ZNF683 ZNF816 ZNF816-ZNF321P ZNF843 ZPBP2 ZPLD1

Column: 12915_2020_779_MOESM5_ESM.xlsx-S5_CHi-C_genes_HaC_stim-Ensembl_gene_ID
Genes (281): ACO1 ADRA1B AIFM3 ALDH5A1 ANKRD52 ANXA6 AP1M2 ARGFX ARMC5 ATP5PO BAD BANF1 BAZ2A BCKDK BDH2 C1orf141 C1orf167 CAMK2G CCDC116 CCDC88B CCT8 CD1D CD27 CD52 CDC37 CDCA3 CDK12 CDK2 CDKN2D CENPE CFAP119 CFAP20DC CFL1 CFL2 CHD1 CHD4 CLEC16A CLINT1 CNPY2 COMMD1 COMT COQ10A COX6A2 CRKL CRLF3 CRYBG2 CRYL1 CRYZL1 CS CST6 DAZL DNAJC28 DNAJC4 DNM2 DNMT1 DONSON DPP4 DYNLT5 EBF1 EEF1AKMT1 EIF1AD EIF3G ERAP1 ERAP2 ERBB2 ERBB3 ERRFI1 ESRRA ESYT1 FAM151B FAP FBXL19 FBXO40 FDX2 FGF1 FKBP2 FOXO1 FUS GALNT3 GAPDH GART GCG GJB2 GLS2 GNB3 GPR137 GRB7 GSDMA GSDMB HCLS1 HSD3B7 ICAM1 ICAM4 ICAM5 IFFO1 IFIH1 IFNAR2 IFNGR2 IKZF3 IKZF4 IL12RB2 IL13 IL17D IL18RAP IL1R1 IL1R2 IL23A ILF3 ITGAD ITGAM ITPRID1 ITSN1 KAT2B KAT8 KCNB1 KEAP1 KLF4 KPLCE KPRP KRI1 LCE1F LCE2A LCE2B LCE2C LCE2D LCE3A LCE3B LCE3D LCE3E LCE4A LCE6A LELP1 LIX1 LNPEP LORICRIN LRRC74B LYRM9 LZTR1 MED24 MIEN1 MIP MRPL4 MRPL51 MRPS31 MTOR MYL6 MYL6B NABP2 NCAPD2 NFKB1 NOP2 NRIP3 OLFM2 ORMDL3 P2RY11 PA2G4 PAN2 PAPOLG PAXBP1 PDE4A PEX13 PGAP3 PHC3 PHKG2 PLAU PLCB3 PLCL2 PLEKHG6 PMEL POLI POLQ PPAN PPAN-P2RY11 PPP1R14B PPP1R17 PPP1R1B PRDX5 PRM2 PRM3 PRR9 PRSS36 PRSS53 PRSS8 PSMA6 PSMD14 PSMD3 PTGER4 PTGIS PTMS PUS10 PYCARD QTRT1 RAB27B RAB5B RAPGEF3 RAVER1 REL RFX8 RGMB RIOK2 RNF145 RNF40 RNF41 RPL41 SCNN1A SCUBE2 SDF2L1 SERBP1 SERPINB8 SETD1A SKIC3 SLC15A2 SLC25A15 SLC30A2 SLC39A5 SLC45A1 SLC48A1 SLC5A2 SLC9A2 SLC9B1 SLC9B2 SMARCC2 SMCP SON SOX4 SPATA2 SPRED2 SPRR2B SPRYD4 SPTA1 SRCAP STAC2 STARD3 STAT2 STAT3 STX1B STX4 TAGLN2 TAPBPL TGFB1I1 THRA TIMELESS TMEM50B TNFAIP3 TNFRSF1A TNIP1 TNP2 TPRG1 TRAF1 TRMT112 TSC22D1 TTC1 TXNDC11 TXNRD2 TYK2 UBN1 UBXN11 USP5 VAMP1 VCL VDAC2 VEGFB VKORC1 XPO4 YDJC ZC3H12C ZFYVE16 ZGLP1 ZMIZ1 ZNF267 ZNF432 ZNF593 ZNF593OS ZNF629 ZNF646 ZNF668 ZNF683 ZNF816 ZNF843 ZPBP2 ZPLD1

Column: 12915_2020_779_MOESM5_ESM.xlsx-S6_CHi-C_genes_My-La-Reported_gene_s
Genes (45): AIM2 AP5B1 B3GNT2 CAMK2G CARD14 CARD6 CASR CDKAL1 COG6 ELMO1 ERAP1 ETS1 GJB2 GPR160 IFIH1 IKZF3 IL12B IL13 IL1R1 IL23A IL23R IL33R KLF4 NFKB1 NFKBIA NFKBIZ NOS2 NPPA PLCL2 PRDX5 PTTG1 RIGI RNF114 RUNX3 TNFAIP3 TNIP1 TP63 TRAF3IP2 TYK2 UBE2L3 ZC3H12C ZFYVE16 ZMIZ1 ZNF143 ZNF683

Column: 12915_2020_779_MOESM5_ESM.xlsx-S6_CHi-C_genes_My-La-CHi-C_interacting_gene_promoter
Genes (376): ACO1 AHI1 ANXA11 ANXA6 AP1M2 AP3M1 APTX ARGFX ARMC5 ATG4D ATOX1 ATP5PO ATP6V0A1 ATXN2L BAD BANF1 BAZ2A BCKDK BCL7C BDH2 BST2 C18orf54 C19orf38 C1orf141 CAMK2G CAST CATSPERZ CCDC116 CCNG1 CCT4 CD1D CD27 CD4 CD52 CD63 CD86 CDC37 CDCA3 CDK12 CDKAL1 CDKN2D CFAP119 CHD1 CHD4 CLCN6 CLEC16A CLINT1 CNPY2 COLGALT1 COMMD1 COPS7A COQ10A COX6A2 CRYBG2 CRYL1 CRYZL1 CS CST6 CTF1 DAZL DCTN4 DENND5A DGKA DHX58 DNAJA1 DNAJB14 DNAJC14 DNAJC28 DNAJC4 DNM2 DNMT1 DONSON EAF2 EAPP EEF1AKMT1 EIF1 EIF1AD EIF3G EIF4E ELMO1 ERAP1 ERAP2 ERBB2 ERF ESRRA ESYT1 FAM151B FAM162A FAP FBRS FBXL19 FBXO40 FERMT3 FKBP2 FOXO1 FUS G3BP1 GAPDH GART GATAD2A GCG GDF11 GHDC GLRX GLS2 GLYR1 GM2A GNB3 GOLGB1 GPR137 GPR162 GRB7 GSDMA GSDMB GSK3A GTPBP3 H1-1 H2AZ1 H3C1 H4C1 HCLS1 HCRT HMMR HSD3B7 ICAM1 ICAM4 ICAM5 IFFO1 IFI16 IFNAR1 IFNAR2 IFNGR1 IFNGR2 IFT20 IFT74 IKZF3 IL13 IL17D IL18RAP IL1R1 IL1R2 IL23A IL5 ILDR1 ILF3 ING4 INSL5 IQCB1 IRF1 ITGAD ITGAM ITGAX KANSL2 KAT8 KCNH4 KCNK4 KEAP1 KIRREL1 KPLCE KPRP KRI1 LAG3 LAMTOR3 LCE1F LCE2A LCE2B LCE2C LCE2D LCE3A LCE3B LCE3D LCE3E LCE4A LELP1 LIX1 LNPEP LRRC23 LRRC34 LRRC3C LSM11 LSM4 LYRM9 LZTR1 MAP1S MAP3K10 MAZ MBD2 MED24 MEX3C MIEN1 MIP MIX23 MLF2 MRPL4 MRPL51 MSL1 MTOR MVB12A MYL6 MYL6B NABP2 NACA NCAPD2 NDST1 NDUFB6 NFKB1 NFKBIZ NLK NOP2 NR1D1 NUDCD2 NUDT22 NXNL1 ORMDL2 ORMDL3 P2RY11 P3H3 PA2G4 PAN2 PAPOLG PAXBP1 PDE4A PEDS1 PEDS1-UBE2V1 PGAP3 PHC3 PHKG2 PLCB3 PLCL2 PLEKHG6 PLVAP POLDIP2 POLI POLQ POLR3A PPAN PPAN-P2RY11 PPIL2 PPIP5K2 PPM1F PPP1R14B PPP1R1B PPP3CA PRDX5 PRKD2 PRM3 PRR14 PRR9 PRSS36 PRSS53 PRSS8 PSMB3 PSMD3 PTGER4 PTGIS PTMS PYGM PYM1 QTRT1 RAB5C RAD50 RARA RASGRP2 RBM22 RBMS2 RDH5 REL RGMB RIOK2 RMI2 RNF114 RNF145 RNF213 RNF40 RNF41 RPL22L1 RPL41 RPS14 RPS24 S1PR5 SAMD8 SAP18 SARM1 SARNP SART1 SCNN1A SDF2L1 SF1 SH2B1 SH3BGRL3 SHFL SLC15A2 SLC25A42 SLC36A3 SLC39A5 SLC44A2 SLC9B1 SLC9B2 SLU7 SMAD4 SMARCC2 SMCP SNX6 SON SOX4 SPATA2 SPRR2B SPRR2F SPRR2G SPRYD4 SPSB2 SRCAP SRM ST8SIA4 STAC2 STARD3 STARD6 STAT2 STAT3 STAT5A STAT5B STIP1 STRN4 STX1B STX4 TAGLN2 TAPBPL TCF4 THAP7 THG1L TIMELESS TMEM221 TMEM50B TMEM97 TNFAIP1 TNFAIP3 TNFRSF1A TNIP1 TNP2 TOP3B TPRG1 TRMT112 TRPT1 TTC1 TTC33 TUFM TXNL1 UBE2D3 UBN1 UBXN11 UNC13A USP5 VAMP1 VCL VDAC2 VEGFB VKORC1 VMA12 VTN WDR7 XPO1 YDJC ZBED8 ZC3H10 ZC3H12C ZFYVE16 ZGLP1 ZMIZ1 ZNF267 ZNF385C ZNF646 ZNF668 ZNF683 ZNF843 ZPBP2 ZPLD1

Column: 12915_2020_779_MOESM5_ESM.xlsx-S6_CHi-C_genes_My-La-Ensembl_gene_ID
Genes (373): ACO1 AHI1 ANXA11 ANXA6 AP1M2 AP3M1 APTX ARGFX ARMC5 ATG4D ATOX1 ATP5PO ATP6V0A1 ATXN2L BAD BANF1 BAZ2A BCKDK BCL7C BDH2 BST2 C17orf113 C18orf54 C19orf38 C1orf141 CAMK2G CAST CATSPERZ CCDC116 CCDC194 CCNG1 CCT4 CD1D CD27 CD4 CD52 CD63 CD86 CDC37 CDCA3 CDK12 CDKAL1 CDKN2D CFAP119 CHD1 CHD4 CLCN6 CLEC16A CLINT1 CNPY2 COLGALT1 COMMD1 COPS7A COQ10A COX6A2 CRYBG2 CRYL1 CRYZL1 CS CST6 CTF1 DAZL DCTN4 DENND5A DGKA DNAJA1 DNAJB14 DNAJC14 DNAJC28 DNAJC4 DNM2 DNMT1 DONSON EAF2 EAPP EEF1AKMT1 EIF1 EIF1AD EIF3G EIF4E ELMO1 ERAP1 ERAP2 ERBB2 ERF ESRRA ESYT1 FAM151B FAM162A FAP FBRS FBXL19 FBXO40 FERMT3 FKBP2 FOXO1 FUS G3BP1 GAPDH GART GATAD2A GCG GDF11 GHDC GLRX GLS2 GLYR1 GM2A GNB3 GOLGB1 GPR137 GPR162 GRB7 GSDMA GSDMB GSK3A GTPBP3 H1-1 H2AZ1 HCLS1 HCRT HMMR HSD3B7 ICAM1 ICAM4 ICAM5 IFFO1 IFI16 IFNAR1 IFNAR2 IFNGR1 IFNGR2 IFT20 IFT74 IKZF3 IL13 IL17D IL18RAP IL1R1 IL1R2 IL23A IL5 ILDR1 ILF3 ING4 INSL5 IQCB1 IRF1 ITGAD ITGAM ITGAX KANSL2 KAT8 KCNH4 KCNK4 KEAP1 KIRREL1 KPLCE KPRP KRI1 LAG3 LAMTOR3 LCE1F LCE2A LCE2B LCE2C LCE2D LCE3A LCE3B LCE3D LCE3E LCE4A LELP1 LIX1 LNPEP LOC400499 LORICRIN LRRC23 LRRC34 LRRC3C LSM11 LSM4 LYRM9 LZTR1 MAP1S MAP3K10 MAZ MBD2 MED24 MEX3C MIEN1 MIP MIX23 MLF2 MRPL4 MRPL51 MSL1 MTOR MVB12A MYL6 MYL6B NABP2 NACA NCAPD2 NDST1 NDUFB6 NFKB1 NFKBIZ NLK NOP2 NR1D1 NUDCD2 NUDT22 NXNL1 ORMDL2 ORMDL3 P2RY11 P3H3 PA2G4 PAN2 PAPOLG PAXBP1 PDE4A PEDS1 PEDS1-UBE2V1 PGAP3 PHC3 PHKG2 PLCB3 PLCL2 PLEKHG6 PLVAP POLDIP2 POLI POLQ POLR3A PPAN PPAN-P2RY11 PPIL2 PPM1F PPP1R14B PPP1R1B PPP3CA PRDX5 PRKD2 PRM3 PRR14 PRR9 PRSS36 PRSS53 PRSS8 PSMD3 PTGER4 PTGIS PTMS PYGM PYM1 QTRT1 RAD50 RARA RASGRP2 RBM22 RBMS2 RDH5 REL RGMB RIOK2 RMI2 RNF114 RNF145 RNF213 RNF40 RNF41 RPL22L1 RPL41 RPS14 RPS24 S1PR5 SAMD8 SAP18 SARM1 SARNP SART1 SCNN1A SDF2L1 SF1 SH2B1 SH3BGRL3 SHFL SLC15A2 SLC25A42 SLC36A3 SLC39A5 SLC44A2 SLC9B1 SLC9B2 SLU7 SMAD4 SMARCC2 SMCP SNX6 SON SOX4 SPATA2 SPRR2B SPRR2F SPRR2G SPRYD4 SPSB2 SRCAP SRM ST8SIA4 STAC2 STARD3 STARD6 STAT2 STAT3 STAT5A STAT5B STIP1 STRN4 STX1B STX4 TAGLN2 TAPBPL TCF4 THAP7 THG1L TIMELESS TMEM221 TMEM50B TMEM97 TNFAIP1 TNFAIP3 TNFRSF1A TNIP1 TNP2 TOP3B TPRG1 TRMT112 TRPT1 TTC1 TTC33 TUFM TXNL1 UBE2D3 UBN1 UBXN11 UNC13A USP5 VAMP1 VCL VDAC2 VEGFB VKORC1 VMA12 VTN WDR7 XPO1 YDJC ZBED8 ZC3H10 ZC3H12C ZFYVE16 ZGLP1 ZMIZ1 ZNF267 ZNF646 ZNF668 ZNF683 ZNF843 ZPBP2 ZPLD1
